Gene lists read by software from the paper's tables and supplementary files (Rummagene). Names were converted to human gene symbols, whatever the organism studied; row order is not kept.

Genes (6): CDKN2A, CXCL12, DAB2IP, MIA3, MRAS, SMAD3
Column: 12944_2018_736_MOESM1_ESM.docx-0-Gene
Caption: SNPs, including chromosomal location and the nearest annotated gene are presented in Additional file **1**  Table S1. Basic feature of the SNPs. (DOCX 14 kb)

Paper: PMC5909255
